Paper: PMC8507136 (part 1 of 2)
Source: Rummagene, which extracts columns of genes from supplementary tables. Genes are given as human symbols even where the study used another organism, and not in the table's order.

Column: 12935_2021_2224_MOESM5_ESM.xlsx-CREB1_upregulated_RRHO_list-RRHO_concordant_degree
Caption: tissue RNA-seq log2FC (Fig. 3E, Additional file 4: Table S3, Additional file 6: Table S**5**)  Additional file 5. RRHO concordant gene list
Genes (681): DRAM1, CP, PRRT2, TLCD3B, OSBPL6, CREB1, SRRM3, MOXD1, ITGA2, CERS4, ERVV-2, PCED1B, SLC7A8, CD163L1, NPL, ZNF616, SPOCD1, UGCG, PLA1A, ZNF485, SMIM18, ZNF449, RGPD5, ZNF239, SIPA1L2, TMOD1, REPS2, LRP12, TRNP1, IFIH1, GBP3, SULT4A1, RAB17, RAB31, ETV5, TMEM182, HSD17B14, REEP1, DUSP9, C1QTNF2, AKNAD1, SATB2, MAPK8IP2, OSMR, EPOR, CHRNA7, IFIT2, OAF, PLIN2, PHF6, XKRX, AADAT, PIBF1, SPRY1, KIAA1549L, PARP14, PRKCI, PRSS16, RICTOR, CASS4, EN2, DDIT3, RGS17, BMF, CENPU, FGF13, COL6A2, C1orf116, LGALS9C, PRTG, EXT1, ABCG1, GRB7, AMIGO2, SH3BGRL2, SHC2, ELK3, SCAMP5, CACNA1H, TTC39A, PAQR8, LIMA1, SMURF2, MMD, EGLN3, DDX60L, SEPSECS, SLC41A2, PMS1, ENDOD1, IL4R, NIBAN1, LCOR, HOXA4, PRKAA2, CDK5R2, CD177, MFAP3L, CCDC15, NKX3-1, E2F8, TRANK1, PPWD1, IL24, ETV1, TMT1B, RADX, SNX10, THRB, BIVM-ERCC5, MFSD2A, MND1, SHOX2, GABRE, BCAN, CSGALNACT2, EPHB3, JAG1, C1orf74, TBC1D15, GJA3, UNC13A, HOMER2, SNX30, CLGN, TANC2, RNF24, FAM86B1, ZDHHC23, ISM1, TLR5, HELZ, SHANK2, YBX2, CASP1, HSPA6, CFB, GNAZ, SPTLC2, ELOVL3, ZNF711, TRMT13, NHS, PADI3, ALKBH8, ANGPTL3, KLHL24, CCDC136, SLC22A15, ZNF670, HOXD9, SELPLG, IER3, SAMD12, CDK14, CPVL, CHST11, SMC1B, XYLT1, TMEM221, TLL2, CXCL8, CDK19, PCDHB11, ADAMTS2, NMD3, EEPD1, USP27X, TAS2R4, DTX3L, DLG4, LPCAT2, TLR3, FMNL2, GSDMB, PSG5, SCAND3, SPOCK1, RIGI, NLRP6, PCSK1, ZBTB10, RASD2, ZNF395, ZNF365, FSD1L, STC2, GCNT1, ATP6V1E2, SLFN5, NIPAL1, RNASE4, PRRX2, MARVELD2, ANKRD33B, STON1, SLC22A23, TMEM154, PSMB9, OR1F1, STBD1, SLC43A1, CHRFAM7A, GPR63, TBC1D8B, SPEF2, KRTAP5-1, ACTN3, GPRC5A, DHRS2, FAM167B, CHRM1, F2RL1, SCN8A, ZC2HC1A, IGFBP3, PXK, CNTNAP3B, HOXA2, PI3, CEACAM1, MB, CD22, TNNT1, ESYT3, KCNIP4, KRT12, SLC5A3, PLSCR1, ERAP2, SPTBN4, PLA2G4C, ACVR2B, CD44, MYEOV, SBK1, IGF2, C3orf80, GCNT3, NGFR, ITGAD, CD2AP, NR1D1, KCNJ10, GRAMD1C, SNAPC1, NMI, TRPC3, TXNIP, NPTXR, BOC, POT1, CA9, ZFHX2, FAM184A, PRKG1, FAM24B, IQCB1, SLC6A15, DENND2C, OASL, CXCL16, IFITM1, RAD9B, RLIM, DLX3, PELI1, TP53I11, TBC1D2B, ALOXE3, MYB, SMAD9, JPH1, RAB11FIP4, CYP1A1, NEDD4, SLC4A3, POU2F1, BTN3A2, DNAAF3, IGF2BP2, TTLL7, DISC1, ZNF845, C18orf54, MVB12B, SP110, SLIT2, NCALD, TSPAN5, RALGPS2, LSAMP, ULBP1, HOMER1, PPFIA4, PPP2R5B, FRMD3, IL12A, SLAMF8, P2RX6, ASCL5, CYP3A5, B3GNT5, UBE2D1, KCND1, CNTRL, EDEM3, PLCG2, ALOX5, CEP57L1, VWDE, FOXN4, SCN4A, ZNF699, LGI3, B4GALT6, DISP2, KCNS3, PDGFRL, KATNAL1, NAV2, MAST4, GPR19, ZNF525, ERLIN2, CTSF, PLEK2, EYA4, SAMD9L, SRCIN1, MAOA, PIK3R1, KRT15, HAP1, EBI3, MB21D2, MYZAP, ADAM12, CECR2, TMEM61, C3, ANKRD18A, CACNG8, PARP9, PCDH1, LGALS9B, CCN4, SYCE2, ELOVL7, KCNH5, KIAA1217, C4A, ZNF799, TTLL6, HEBP2, RHEBL1, HSD17B6, MTUS1, DRGX, GXYLT1, TIGD4, ACSL5, SLC52A3, RHOBTB3, ST6GAL1, APBA2, PSMB8, B4GALNT2, CAPRIN2, ZNF774, CGB8, TGFA, FBXO28, CLMN, ACSM3, CD47, CXCR4, DCLRE1C, HMGN5, NR5A2, CAPN5, ZNF484, LYST, PAG1, SYTL2, HOXA1, MORC4, MMP9, ZNF624, TMEM255B, ACTL8, ZNF813, IFI16, ZDBF2, FMNL3, ADORA1, ZNF566, ABCA1, SOBP, SESN3, AK4, CUZD1, MAL2, TAF1A, CAMK2A, TPBGL, SHFL, LRRC8C, CREB3L1, CEP97, DGAT2, SRFBP1, TLE6, LNPEP, ZNF766, CPA4, NCOA7, HNF4G, HMGA2, MRAP2, B3GNT3, SLC1A1, HS6ST3, MCTP1, CRLF2, GPRC5B, ODAD2, FAM169A, RASEF, GDF15, OBI1, BCAS4, LRRC8B, BTN3A1, MVP, ANO4, EVA1A, ZNF184, HLA-B, PROS1, APOBEC4, BTN2A2, TRIML2, TMEM87B, PLCE1, SMPDL3A, CASP4, PRKAA1, ABRACL, PSD3, LETM2, BIVM, CLEC2B, GLI3, ARHGAP22, ESCO2, RALGAPA2, CDH12, TSPAN8, PEX1, PITPNC1, KALRN, VGF, TUBB2B, SYNE3, PAX9, ANGPTL4, ZNF217, TMEM86A, SCIN, CAMK2N2, CDH3, SSBP2, C14orf132, NHLRC2, BRCA1, BIRC3, UQCRHL, ERBB3, EHF, TC2N, AHR, GOLGA6L4, LRRCC1, DCST2, UPF2, NAV1, F3, COL27A1, RMI1, HLA-DOB, AGT, C4BPA, PHLDB2, TSPAN33, ATG9B, SC5D, SIX1, PIK3AP1, RYR2, STING1, ST3GAL6, SLC35A1, DEPTOR, ERG, CHD5, BTBD8, CHN1, GPR162, ALX1, GOLGA8O, PRIM1, MXI1, NDNF, TRIM34, ZNF705A, ANG, CD68, RSF1, PALM2AKAP2, AMY2B, KLF14, LURAP1L, FOSL1, ULBP2, PKD1L2, SLC16A14, GPNMB, NEUROG2, SLC25A21, PSG4, CLDN23, KBTBD11, BEAN1, UST, CCDC14, STOX1, GPR160, RIMKLA, CYS1, ZNF600, NOX5, CCP110, AKAP6, AFAP1L1, MYBL1, DMRTA1, HOXA3, TLR1, ZBTB33, DDX60, SPINT2, KLHL11, SORCS1, MALL, LRIG3, RBM47, CDCP1, NEURL1B, DPPA2, GNG4, TNFRSF11B, TLR4, ABCG2, DOCK4, GBP2, TNFRSF14, VGLL3, ZEB1, PRKCG, SSTR5, CLDN1, TNFRSF21, HRH1, CDH13, FUT8, SLC6A12, KHDRBS3, PRKG2, IQCH, SYT17, ELOVL6, WNT11, PCDHB2, IFIT3, FBXO16, SH2D3C, GFI1, ANKRD24, MLXIPL, CCDC7, CCDC169, EML6, RAB7B, CREB3L3, ARHGEF6, HLA-F, DUSP4, BDKRB2, TMOD2, TRIM2, ATP1A3, PCDHGB3, WASF3, CSDC2, AK7, BSN, TTPA, TUBB4A, PLAG1, HPS3, LMLN, SMAGP, LCN10, PRPH, SYTL5, CA13, UBE2W, RIOK3, C5, RFX3, ATP13A3, GRAP, TEX19, AK9, PDGFD, CYFIP2, CCL26, ALDH1A3, SEMA6D, ZBED8, SLCO5A1, PMAIP1, ZNF280B, FAXC, ERMP1, HELB, PCDHB16, PCLO, NAT16, SUCO, PIWIL4, RGPD3, CIB2, SSX2IP, MYO6, CD33, KRT20, ZCCHC7, RRM2B, ROBO3, IKZF2, SULF2, LOX, RASSF6, RAET1L, TMEM145, PCDHGA11, CA11, SPRY4, SLC38A3, SDR16C5, PPP2R2C, KCNH1, HERC5, ZNF292, ANK2, PTPRH, TCHH, USP51, CA12, MAP3K1, DUSP5, ZNF343, PTGER2, DAPK2, HCAR2, MYPN, BTN3A3, RUNX2, RBPJ

Column: 12935_2021_2224_MOESM5_ESM.xlsx-CREB1_upregulated_RRHO_list-CHIP-seq_overlap_genes
Caption: tissue RNA-seq log2FC (Fig. 3E, Additional file 4: Table S3, Additional file 6: Table S**5**)  Additional file 5. RRHO concordant gene list
Genes (29): CLGN, THRB, PMS1, SIX1, BRCA1, BTN3A2, HOXA4, ABCG2, ANG, PMAIP1, LNPEP, TNFRSF21, STC2, DCLRE1C, VGF, TAF1A, CD2AP, PPP2R5B, HLA-B, HLA-F, SLC35A1, RNASE4, NCALD, HOXA1, SNAPC1, GCNT1, BDKRB2, UBE2D1, EGLN3

Column: 12935_2021_2224_MOESM5_ESM.xlsx-CREB1_upregulated_RRHO_list-CREB1_opposite_regulated_genes
Caption: tissue RNA-seq log2FC (Fig. 3E, Additional file 4: Table S3, Additional file 6: Table S**5**)  Additional file 5. RRHO concordant gene list
Genes (94): PSG5, CPVL, PROS1, CCL26, RAB31, STING1, GPR162, FGF13, ABCG1, TCHH, MAL2, DENND2C, CD33, AFAP1L1, SLIT2, TRIM2, BSN, UST, RAB17, SPOCD1, CAMK2N2, CCDC169, PSG4, GBP2, PI3, B3GNT5, SLC22A15, SYCE2, SAMD9L, NCALD, CD163L1, VWDE, BDKRB2, KRT15, PLCE1, OASL, IFI16, SLC4A3, BMF, IGFBP3, CASP1, DHRS2, TNFRSF14, NEURL1B, EHF, TTPA, MVB12B, ADORA1, LOX, HOXA2, MYPN, PCED1B, DISC1, MB, PLA1A, AKAP6, CLGN, CDCP1, SEMA6D, PSMB8, RNASE4, ANK2, TGFA, RASEF, SCN8A, FBXO16, GPNMB, SPOCK1, SYTL2, B4GALNT2, C1orf74, ODAD2, SLCO5A1, AGT, ANG, PCLO, RADX, SORCS1, CDH3, PLEK2, GBP3, PRKG2, NIBAN1, TSPAN5, CD177, SLC25A21, EVA1A, CHRM1, PCDHB2, CD68, ABCA1, HOXA3, NEUROG2, HLA-F

Column: 12935_2021_2224_MOESM5_ESM.xlsx-CREB1_upregulated_RRHO_list-Unnamed_35
Caption: tissue RNA-seq log2FC (Fig. 3E, Additional file 4: Table S3, Additional file 6: Table S**5**)  Additional file 5. RRHO concordant gene list
Genes (152): PAQR8, KRT20, PROS1, ABCA1, CD33, B3GNT5, SEMA6D, SORCS1, SYTL2, CLGN, IFIT2, KLHL24, BRCA1, PRKG2, GPNMB, PKD1L2, XKRX, CDH12, PTPRH, DMRTA1, TTLL6, NGFR, APBA2, RASSF6, TUBB4A, PTGER2, CPVL, SHOX2, HLA-DOB, ERAP2, SLAMF8, PRPH, BTN3A3, FAM167B, NEUROG2, DPPA2, ZBED8, NAT16, ALOXE3, PCLO, DISC1, GPR162, SSTR5, RAD9B, SLCO5A1, PRKG1, BMF, YBX2, PARP14, CD163L1, SPTBN4, SCN4A, TCHH, TNFRSF14, SP110, HCAR2, ATG9B, FBXO16, CA13, NR5A2, CNTNAP3B, CEACAM1, PRKCG, PLAG1, GOLGA8O, GRAMD1C, ACSM3, KRTAP5-1, ADORA1, RAB17, NEURL1B, SYTL5, IFI16, ZNF705A, TLL2, CLMN, SLC22A15, ITGA2, LETM2, ABCG1, TRPC3, HOXA3, C1orf116, KCNJ10, APOBEC4, IGF2, MYO6, ANK2, IFITM1, PLA1A, TRIM2, KRT12, PALM2AKAP2, NCALD, AGT, TMOD2, MLXIPL, BDKRB2, SLC25A21, RADX, FOXN4, XYLT1, NR1D1, GPR63, AKAP6, B4GALNT2, CREB3L3, TNNT1, NPL, EVA1A, TRIM34, GPR19, GOLGA6L4, CYP3A5, ZBTB10, SMC1B, SCIN, SLC52A3, PCSK1, NIBAN1, CDH13, MAL2, GCNT1, RASEF, SPOCK1, TMEM86A, TMT1B, TMEM61, KRT15, GBP2, ARHGEF6, PLCE1, TXNIP, HOXA2, KIAA1549L, HLA-F, AK7, C1QTNF2, MMP9, CCL26, OASL, MAOA, ANGPTL3, SCN8A, TLR3, GRB7, RNASE4, CDH3, ANG, DNAAF3, SLFN5, IFIH1

Column: 12935_2021_2224_MOESM5_ESM.xlsx-CREB1_upregulated_RRHO_list-Unnamed_36
Caption: tissue RNA-seq log2FC (Fig. 3E, Additional file 4: Table S3, Additional file 6: Table S**5**)  Additional file 5. RRHO concordant gene list
Genes (98): RAB17, SLFN5, SYCE2, TC2N, HOXA3, TCHH, OASL, ACSL5, TRIM2, SLC22A15, DNAAF3, DENND2C, SPOCK1, KRT20, RASEF, CCL26, VWDE, SORCS1, PLCE1, SAMD9L, UST, SEMA6D, MRAP2, IFIT2, LOX, PRKCG, PSG4, ACSM3, CD163L1, PROS1, NIBAN1, TXNIP, TMEM154, FGF13, TMEM86A, ABCA1, B3GNT5, SYTL2, B4GALNT2, SLC38A3, MYPN, GBP2, DISC1, IGFBP3, ATG9B, SESN3, PCDH1, RAB31, EHF, STING1, GJA3, KRTAP5-1, RASSF6, FBXO16, TGFA, AKAP6, CDH12, MMP9, PTPRH, BMF, KRT12, NPL, CDH13, SLC4A3, DHRS2, MB, HLA-DOB, ABCG1, GPR162, AGT, CASP1, BDKRB2, BTN3A3, EVA1A, LETM2, GPNMB, NCALD, ANK2, HLA-F, SCN8A, TNFRSF14, ELOVL3, IFITM1, MAL2, CDH3, KIAA1549L, NEUROG2, CLGN, CD177, SHANK2, ADORA1, ANG, SLCO5A1, PCED1B, PI3, RADX, PSG5, SLAMF8

Column: 12935_2021_2224_MOESM5_ESM.xlsx-CREB1_downregulated_RRHO_list-RRHO_concordant_degree
Caption: tissue RNA-seq log2FC (Fig. 3E, Additional file 4: Table S3, Additional file 6: Table S**5**)  Additional file 5. RRHO concordant gene list
Genes (598): CFAP410, DSC2, MRGPRF, SREBF1, CRLF1, FASN, MAP7, AQP1, PTPRCAP, MLC1, FST, PITX1, PDLIM2, TM4SF20, SEMA3F, CREM, ANTKMT, CRB2, SLC45A4, LAMA5, CXCR5, MGMT, STPG4, ZNF358, PTDSS2, ALDH3A1, SEMA3C, SLC16A9, VPS51, LY6D, SHC3, EMP2, SCARA3, SLC17A9, SLC22A14, CHMP6, CHST14, HBEGF, NUMBL, CCDC106, MUC1, ST8SIA5, KLF17, HBA1, DCN, LPAR5, OTUD7A, FBXW9, LMTK1, COL4A4, COL4A6, MISP, MAOB, TEN1, BTD, PTPRS, GALNT2, KCNJ18, TBXA2R, MMAB, DHCR7, ITPKA, KCNE2, CLPTM1L, SNURF, GPLD1, NTN3, GPRIN2, INTS1, VTN, DNASE1L2, CORO1B, OSBPL10, RARRES2, BHLHA15, EPHA7, BAD, ACLY, BMP6, AMIGO3, RFX1, CAVIN3, HPCAL1, NUPR1, GABRB3, DPEP1, ECHDC3, CHST13, UNKL, EFNA1, SEMA3B, ATP1B3, BCL7C, SAMD5, PRR5L, OSR2, TELO2, WIPF1, NUAK2, PDE7B, FAM174C, FBN1, CASP9, NKX3-2, CRIP2, LAMB2, FOXB1, SNRPN, GMEB2, C11orf24, DAG1, CLU, SRPK3, SLC7A5, RNF208, KANK4, COL9A2, AKR1C2, CCN5, SLC2A4RG, ARHGAP23, SDC2, TTC7A, PGP, SERPINI1, IFFO1, PXDN, CCDC24, VEPH1, HYAL2, SNTB1, SLC2A1, SNRPB, IGFBP4, JDP2, TH, SH3TC1, C1QTNF6, SCUBE1, LCN12, KIAA1614, PIK3C2B, FADS2, SOCS2, ADAT3, ROR2, ZNF503, TPD52L1, PCYT2, MSLN, DOCK2, ARHGDIB, CD151, CLIC3, NHERF2, MMP23B, KRT18, COL4A5, JOSD1, KLHL13, CRYAB, SLC2A9, LINGO2, CARD9, CPS1, SPINT1, SLC39A4, LDLRAD4, LRRC38, PCDH7, FAM3B, OPN3, EPS8L2, CHL1, AP5S1, PDE1C, PRSS8, STOX2, GPR153, HSPG2, LSS, SORBS2, CDKN1C, FAM120C, FOXF2, GALNS, OSGIN1, TRABD2A, TMEM178B, UPK3B, BTBD6, CSRNP1, FJX1, CDH1, TAF6L, AP1M2, CCDC157, WFIKKN1, SNED1, QRFP, SEMA5A, NODAL, SOAT1, GALNT12, CELF2, H3C1, PERM1, MROH6, EPPK1, APOM, GARIN5A, PDF, PLA2G15, GTPBP6, CCDC102A, OLFM1, S100A4, LIPT2, NRG2, ZC3H12A, HCN2, DNAJC25-GNG10, RHOV, MYLK3, TBX1, ATP9B, TUSC1, EPHX3, GSTP1, DNAH7, EPS8L3, XKR8, MBD3, MFSD12, TKT, PI16, COL9A3, RORC, KEAP1, TSKU, PRR15, LYPD3, CTH, RGS19, PPP2R2B, RNF224, FAT4, ATF5, CYBB, NUDT16L1, GPC1, EDIL3, KRT86, HMCN1, GALR2, NOXO1, TACSTD2, SAMD11, PPDPF, PKP2, AVEN, ALPL, REEP2, TNS4, TUBB3, LRFN4, NCDN, GPER1, ARHGEF17, ASS1, GPT, SOCS3, KAZALD1, SLC25A1, MVK, AQP5, SIRPA, SOX7, GLUL, ADM5, IMMP2L, DNLZ, MYOCD, PTGS1, MXRA8, NR4A1, CTSZ, ALKBH7, CCND3, RGS2, DUS3L, PIF1, FRY, HTRA1, ACAT2, NAGLU, EPM2A, LRRC73, PLIN4, ENO3, CYP24A1, ABHD4, DPYSL4, NEK6, CPED1, ABCB6, FGFR4, GLP2R, BATF3, MRPL12, DNMT3L, CITED1, GAPDHS, ALDH5A1, CNIH2, PIGL, CRIP1, TAX1BP3, HRCT1, MAML3, OPLAH, SVEP1, NPEPL1, ZSCAN5A, EVA1C, MYL9, CSRP1, GPR37, ARSB, COL7A1, KRT8, EMC10, GJC2, DMBT1, MEOX1, KMO, SRM, PALMD, CADM1, SLC33A2, SALL4, NAGPA, ADAMTS7, CRISPLD2, PRRG3, COL4A3, MIGA2, SEMA6A, KLF4, LCN15, ACKR3, PALM, SMIM11, F10, ULK1, SPTB, TAGLN, PRKCSH, NR2F1, AHRR, USP11, PRKAR1B, CHURC1-FNTB, SERPINF2, BMP2, NPB, HMG20B, ZBED1, TGM1, EBP, VASN, EHD1, TSPO, ATP6V0A4, C1orf122, GNG7, HSPB6, ADAM33, PTP4A1, MAP2K6, PCSK6, FGFBP1, FGFR3, WNT9A, GCDH, TLL1, NPTX1, PLXNB1, PLXND1, LMO3, NUDT8, CD83, LHFPL4, MUC16, TFPI2, KIF26A, MAN2B1, SIK2, FLVCR2, MYDGF, LPL, SACK1H, DHCR24, HPD, IL17REL, CLDN2, MAMDC2, LAD1, CKB, ANO2, WNT10B, AUTS2, ARHGEF16, EDNRA, CRACDL, TREH, FN3K, RASGRP3, ANKS3, KCNQ1, SIK1, ST3GAL4, MAP1A, KIF1C, PLCB4, FGFBP3, ITPR1, WFDC1, CDHR5, CRYBG2, PIEZO1, HDAC10, PRKCH, DDAH2, FZD2, EPS8L1, TEDC1, VWA1, VWA5A, TCF7, SLC25A10, KCND3, CLCNKB, SNCA, FN1, FOXQ1, TMEM184A, GLDC, ANKRD39, NPR1, MFNG, GJB5, TMPRSS5, SRRM4, PADI2, JPH2, MBLAC1, IGFBP7, TMED3, COBL, TM4SF1, THAP11, SIGIRR, OGDH, MCAM, IRS1, SAPCD2, AJM1, ACTC1, HPGD, PKP3, INSIG1, LTBP1, TNNC1, SPIRE2, TRIM16, PHYHIP, NDST1, C1orf198, SPINK6, FOS, MOB3B, SYDE1, NSMF, LCN2, GIPC3, ZNF219, CBS, TGM2, MAPK4, SH3BP5, MAFA, MT1E, HDAC4, ALPK3, FBLN7, MMP28, GCGR, KIAA0825, DMAP1, LAG3, TRABD2B, SDC1, TRIB3, ACOT1, RHOD, CARD10, CPQ, CEBPD, PTPN6, DGKD, SLC8A3, CRTC1, CGA, RASSF7, MARVELD1, NR4A2, TAS1R3, RNF126, MZT2A, DDN, LGR6, HSF2BP, DYNLT4, MAZ, IQCJ-SCHIP1, MVD, AHCY, CNGB1, KLC3, UCN2, CRTC3, KPTN, TIMM13, COL18A1, PHGDH, KLHL38, COMTD1, EFCAB12, RPUSD1, WDR44, EMILIN1, TSC22D3, TPRN, RHOF, AGRN, PIP5K1B, LMNTD2, KRT17, PICK1, HSPB7, RBM3, LIMS2, HEXIM2, PSPN, CPA3, DAPK1, ABCD1, GPC2, MN1, BMP5, MMP24, SLC6A9, LYRM9, SULF1, NPR3, FOXC1, OTX1, ZNF672, FAM20C, METRNL, PPP1R3F, SELENOO, AJUBA, SLC25A6, ADAMTS5, MMP17, LRP1, CGNL1, G6PD, QPRT, AMN, MAMDC4, FGF12, MAGEC2, TNNT2, CLTCL1, REM2, FUT9, MEGF8, LY6G6C, RBM14-RBM4, SLC22A4, CADM4, TPGS1, ADGRG1, NR4A3, SLC41A3

Column: 12935_2021_2224_MOESM5_ESM.xlsx-CREB1_downregulated_RRHO_list-Chip-seq_overlap_genes
Caption: tissue RNA-seq log2FC (Fig. 3E, Additional file 4: Table S3, Additional file 6: Table S**5**)  Additional file 5. RRHO concordant gene list
Genes (28): EPHA7, BTD, SH3BP5, MVD, SOAT1, OGDH, MAZ, ABCB6, CKB, C11orf24, SERPINI1, USP11, KPTN, SLC2A1, NR4A3, RGS2, DMAP1, CITED1, SLC22A4, SEMA6A, TIMM13, GALNS, ACLY, EBP, RBM3, PDE7B, BAD, CGA

Column: 12935_2021_2224_MOESM5_ESM.xlsx-CREB1_downregulated_RRHO_list-CREB1_opposite_genes
Caption: tissue RNA-seq log2FC (Fig. 3E, Additional file 4: Table S3, Additional file 6: Table S**5**)  Additional file 5. RRHO concordant gene list
Genes (56): GNG7, FOXC1, PTGS1, BMP6, FOXQ1, COL4A6, CD83, SLC8A3, CPS1, TRIB3, SNED1, MLC1, CREM, LRRC38, RGS2, CLIC3, CHL1, GLUL, LPL, CGA, KCNJ18, AKR1C2, TM4SF20, SLC22A14, DPYSL4, SCUBE1, GPR37, FGFBP1, DYNLT4, PTP4A1, CTH, CNGB1, OSBPL10, HMCN1, CADM1, GLDC, SOCS2, SPINT1, MAFA, NRG2, LCN12, MAMDC4, MMP17, FGFR4, QPRT, PDE1C, EPS8L3, ADAM33, OLFM1, IFFO1, SOAT1, LY6G6C, ACTC1, MMP23B, ATP1B3, SAMD5

Column: 12935_2021_2224_MOESM5_ESM.xlsx-CREB1_downregulated_RRHO_list-Unnamed_35
Caption: tissue RNA-seq log2FC (Fig. 3E, Additional file 4: Table S3, Additional file 6: Table S**5**)  Additional file 5. RRHO concordant gene list
Genes (76): FJX1, NCDN, MRPL12, PRKAR1B, LRFN4, ACTC1, GLDC, KLC3, TUBB3, SRM, DMBT1, GALNS, AHCY, METRNL, CXCR5, BTD, MMP17, CD151, OLFM1, SPINT1, CSRP1, PLXND1, OSR2, CRYBG2, MMP23B, SMIM11, NEK6, CREM, CCND3, HBA1, ABCB6, FAM174C, LRRC38, SPINK6, FST, DUS3L, EPS8L1, PTGS1, CGA, GPR37, TMED3, SH3TC1, SNRPN, ZNF672, BATF3, FZD2, SLC22A14, BTBD6, TH, KCNJ18, NPTX1, GABRB3, TGM2, FOXQ1, HYAL2, ATF5, GCDH, SNURF, SDC1, CD83, CEBPD, SLC2A9, KPTN, HBEGF, CLIC3, GTPBP6, IGFBP4, FAM20C, TM4SF20, CHMP6, IFFO1, MYDGF, PCSK6, OGDH, GALR2, CDKN1C
